Paper: PMC9288943
Source: Rummagene, which extracts columns of genes from supplementary tables. Genes are given as human symbols even where the study used another organism, and not in the table's order.

Column: 40510_2022_418_MOESM4_ESM.docx-0-Oral_condition
Caption: frequency of emoji choice was not evidenced (only isolated associations were observed, Additional file **4**)  Additional file 4. Table S2. Contribution of explanatory variables in the choice of emoji within the adjusted logistic regression model
Genes (7): C2, C3, C4A, C5, C6, C7, C9

Column: 40510_2022_Article_418.nxml--Unnamed_0
Caption: was a significant difference in the overall acceptance of the oral conditions (P < 0.00**1**)  Mean counts of overall acceptance for oral conditionsC1C2C3C4C5C6C7C8C9P-value
Genes (8): C2, C3, C4A, C5, C6, C7, C9, OCA2
